Paper: PMC10665353 (part 2 of 3)
Gene lists read by software from the paper's tables and supplementary files (Rummagene). Names were converted to human gene symbols, whatever the organism studied; row order is not kept.

Column: 42003_2023_5433_MOESM6_ESM.xlsx-MCF-7-Doxo-DEGs-Gene_symbol
Caption: Supplementary Data 3
Genes (1774): A2ML1, AARD, ABCA1, ABCA10, ABCA12, ABCA13, ABCA4, ABCB1, ABCC2, ABCC3, ABCC9, ABCG2, ABCG8, ABR, ACBD7, ACE2, ACER2, ACHE, ACKR2, ACKR4, ACMSD, ACRV1, ACSBG2, ACSL4, ACSL5, ACSM1, ACSM6, ACTA2, ACTG2, ADA, ADAD2, ADAM19, ADAM23, ADAM29, ADAMTS16, ADAMTS2, ADAMTS6, ADAMTS7, ADAMTSL4, ADCY10, ADCY5, ADGRE2, ADGRF4, ADGRF5, ADGRG3, ADGRG5, ADIRF, ADORA1, AGR3, AHNAK2, AIFM3, AKAP12, AKAP17A, AKNAD1, AKR1B1, AKR1B10, AKR1B15, ALDH1A3, ALDH1L1, ALDH2, ALDH3A1, ALDH3B1, ALDH6A1, ALKAL2, ALOXE3, ALPP, ALS2CL, AMBP, AMER2, AMTN, ANG, ANGPT4, ANGPTL1, ANGPTL2, ANGPTL4, ANKRD1, ANKRD29, ANKRD33B, ANKRD34B, ANP32E, ANTXR2, ANXA1, ANXA3, ANXA8, ANXA8L1, AOC1, AOC3, AP3B2, APAF1, APBA2, APLF, APLP1, APOBEC3C, APOBEC3H, APOBR, APOD, APOE, APOL1, APOL2, APOL3, APOL6, AQP3, AQP5, ARHGAP11A, ARHGAP11B, ARHGAP31, ARHGAP33, ARHGEF33, ARHGEF37, ARHGEF38, ARL14, ARMCX2, ARMH4, ARRDC4, ARSA, ASB5, ASB9, ASF1B, ASPDH, ASPM, ASRGL1, ASTL, ATAD2, ATAD5, ATF3, ATG9B, ATM, ATP10D, ATP13A4, ATP2B4, ATP6AP2, ATP6V0A1, ATP6V0A2, ATP6V0A4, ATP6V0C, ATP6V0E1, ATP6V0E2, ATP6V1B1, ATP6V1B2, ATP6V1D, ATP6V1F, ATP6V1G1, ATP6V1H, ATP8A2, AURKB, AUTS2, AVPR2, AXIN2, B2M, BAALC, BANK1, BASP1, BATF2, BAX, BBC3, BCAS1, BCHE, BCL2, BDKRB2, BEST1, BEX4, BIRC3, BIRC5, BLACAT1, BLM, BLNK, BMERB1, BMP1, BMP2, BMPER, BNIP5, BOC, BOLA2, BPIFA2, BPIFB1, BPIFB2, BRCA1, BRD4, BRDT, BRINP2, BRINP3, BRIP1, BRME1, BST2, BTBD19, BTG2, BTK, BTN3A3, BUB1, BUB1B, C11orf96, C12orf71, C13orf46, C18orf54, C19orf18, C1QTNF2, C1QTNF6, C1S, C1orf116, C1orf162, C21orf58, C2CD4C, C2orf66, C3, C5, C5orf34, C5orf47, CA2, CA4, CA6, CA8, CA9, CABCOCO1, CACNG8, CALB2, CALD1, CALHM3, CALML4, CALML5, CALML6, CAPN13, CAPN2, CAPN3, CAPN8, CAPN9, CASP4, CASQ1, CASQ2, CATSPER1, CATSPER4, CATSPERE, CBX5, CCDC13, CCDC18, CCDC187, CCDC28B, CCDC60, CCDC62, CCDC74A, CCDC74B, CCDC77, CCDC80, CCDC83, CCDC89, CCK, CCL2, CCL26, CCL5, CCN3, CCN4, CCN6, CCNA2, CCNB1, CCNB2, CCNP, CCPG1, CCR1, CCR3, CCRL2, CD109, CD163L1, CD177, CD22, CD300C, CD33, CD34, CD36, CD53, CD59, CD74, CD96, CDC20, CDC20B, CDC25A, CDC25C, CDC42EP3, CDC45, CDC6, CDC7, CDCA3, CDCA5, CDCA7, CDCA7L, CDCA8, CDH11, CDH17, CDH26, CDH5, CDIP1, CDK2, CDK4, CDK5R2, CDKL5, CDKN1A, CDKN2A, CDKN2B, CDKN2C, CDKN2D, CDKN3, CDT1, CEACAM1, CEACAM16, CEACAM5, CEACAM6, CEBPB, CEMIP, CEMIP2, CENPA, CENPE, CENPF, CENPH, CENPI, CENPK, CENPM, CENPN, CENPO, CENPQ, CENPU, CENPW, CEP128, CEP152, CEP295NL, CEP55, CES3, CFAP20DC, CFAP43, CFAP46, CFAP47, CFAP58, CFAP96, CFP, CGA, CGAS, CHAC1, CHAF1A, CHAF1B, CHEK1, CHEK2, CHIA, CHN1, CHPF, CHRM5, CHST8, CIB4, CIMAP3, CIP2A, CIT, CKAP2L, CKMT1A, CKS1B, CLCA2, CLCN4, CLDN1, CLDN11, CLDN20, CLDN34, CLDN9, CLEC18B, CLEC4F, CLIC2, CLIC3, CLIC5, CLIP4, CLN3, CLU, CMKLR2, CMPK2, CMYA5, CNGB1, CNGB3, CNTLN, CNTRL, COL12A1, COL14A1, COL16A1, COL17A1, COL20A1, COL3A1, COL4A3, COL4A5, COL4A6, COL5A1, COLEC10, COLQ, CORO6, COTL1, COX7A1, COXFA4L3, CPA4, CPA6, CPAP, CPEB4, CPLX2, CPN2, CPNE4, CPS1, CPXM2, CR2, CRAT, CREB3L1, CREB3L4, CREG2, CRH, CRISP3, CROCC2, CROT, CRTAC1, CRYBG2, CSF1, CSF1R, CSF3R, CSNK2B, CSRP2, CST1, CST2, CST6, CTAGE15, CTRC, CTSE, CTSL, CTSS, CTSW, CX3CR1, CXCL1, CXCL10, CXCL11, CXCL12, CXCL17, CXCL2, CXCL8, CXCR1, CXCR5, CXCR6, CYB5R1, CYB5R2, CYGB, CYP1A1, CYP27A1, CYP27C1, CYP2A7, CYP2E1, CYP3A5, CYP4B1, CYP4F12, CYP4F8, CYRIA, CYS1, CYTH4, DAB2, DAPK1, DAPP1, DBF4, DBF4B, DBN1, DCLRE1A, DDIAS, DDIT4, DDO, DDR1, DDR2, DDX60, DDX60L, DEFB131B, DENND11, DEPDC1, DEPDC1B, DEPP1, DGKA, DGKB, DGKI, DHRS13, DHRS2, DHTKD1, DHX58, DISC1, DKKL1, DLGAP5, DLX2, DLX5, DMBX1, DMC1, DNA2, DNAAF1, DNAAF11, DNAAF3, DNAH11, DNAH5, DNAI1, DNAI3, DNAI4, DNAJA3, DNAJB13, DNAJC9, DNER, DNM3, DNMT3L, DOCK2, DOK1, DPP4, DPYSL3, DPYSL5, DRD1, DRICH1, DSC1, DSCC1, DTL, DTYMK, DUOXA1, DUSP10, DUSP8, DUT, DYNC1I1, DZIP1L, E2F1, E2F2, E2F7, E2F8, EBF3, ECHDC3, ECT2, ECT2L, EDA2R, EDN1, EDN2, EFCAB10, EFCAB12, EFCAB8, EFHB, EGF, EGFLAM, EGFR, EID3, ELN, EME1, EMILIN1, EMP1, ENC1, ENPP5, ENTPD3, EPAS1, EPHX4, EPSTI1, ERCC6L, ERICH5, ERLN, ERN2, ERP27, ERVFRD-1, ESPL1, ESR2, ETV2, ETV5, EVX1, EXO1, EXOSC8, EXTL1, EZH2, F2R, F7, FABP5, FAM111B, FAM177B, FAM186A, FAM194C, FAM20A, FAM3B, FAM3D, FANCA, FANCB, FANCC, FANCD2, FANCE, FANCG, FANCI, FAS, FAT1, FAT4, FBLL1, FBLN5, FBN1, FBN2, FBXO17, FBXO24, FBXO32, FBXO43, FBXW10, FBXW10B, FCGR2B, FCGRT, FEN1, FER1L6, FGD3, FGD5, FGF18, FHL2, FLRT3, FLT1, FLT4, FN1, FNDC3B, FNDC7, FOLR1, FOSL1, FOXA3, FOXI1, FOXJ1, FOXM1, FOXN1, FOXO3, FOXO4, FOXP2, FREM1, FRMPD2, FRZB, FSCN3, FSIP2, FSTL3, FSTL4, FUT3, FXYD4, FXYD5, FYB1, FYN, GAB3, GABARAPL1, GABBR2, GABRP, GADD45A, GADD45B, GADD45G, GALNT13, GALR3, GARIN1A, GAS2L3, GASK1B, GBA1, GBP1, GBP2, GBP3, GBP4, GCGR, GCHFR, GCNT1, GCNT3, GCSAM, GDF15, GDF7, GDPD2, GDPD5, GEM, GGTLC1, GHR, GINS1, GINS2, GJA3, GJA4, GJB4, GJB5, GJB6, GK, GLI2, GLP2R, GLRA3, GLT8D2, GM2A, GNAI1, GNB3, GNG13, GNG14, GNG3, GNG4, GNG7, GOLGA6L4, GPBAR1, GPNMB, GPR150, GPR155, GPR158, GPR19, GPR22, GPR39, GPR68, GPR78, GPR83, GPR87, GPRC5A, GRAMD1B, GRAMD2A, GRHL3, GRIK3, GRIK5, GRM2, GRPR, GSDMC, GSG1L, GSN, GSTA4, GTF2H2C, GTSE1, GUCY1B1, GULP1, GZMM, H1-0, H1-10, H1-6, H2AC13, H2AC14, H2AC16, H2AC18, H2AC20, H2AZ1, H2BC11, H2BC13, H2BC17, H2BC4, H2BC8, H3C13, H3C4, H4C5, H4C8, HAL, HAPLN2, HASPIN, HAUS1, HAUS4, HBA1, HBEGF, HDAC9, HDX, HECW2, HEG1, HES2, HESX1, HEY2, HHIPL2, HLA-DQB1, HLA-DRB1, HLA-DRB5, HMCN2, HMGA2, HMGB1, HMGB2, HMMR, HMOX1, HNF4G, HOPX, HOXA7, HOXB2, HOXC4, HOXC9, HOXD13, HOXD8, HOXD9, HPDL, HPS3, HPS4, HRAS, HRCT1, HS6ST2, HSFX1, HSPA12B, HSPB8, HSPG2, HTR2C, HYAL4, ICAM1, ICAM4, IDS, IER5, IFI27, IFI30, IFI44, IFI44L, IFI6, IFIT1, IFIT2, IFIT3, IFNB1, IFNGR2, IFNL1, IFNL2, IFNL3, IGFBP3, IGFBP7, IGFL1, IGFL2, IGFL4, IGFN1, IHH, IL11, IL12A, IL15, IL16, IL17B, IL17C, IL18, IL18R1, IL1A, IL1B, IL1R1, IL1R2, IL1RN, IL22RA1, IL27RA, IL2RB, IL32, IL34, IL36RN, IL4I1, IL6, IMPA2, INHBA, INKA1, INPP5D, INTS3, IPCEF1, IQUB, IRAG1, IRAK2, IRF1, IRF3, IRF8, IRGM, IRS4, ISG15, ITGA1, ITGA2B, ITGA9, ITGAM, ITGB2, ITGB3, ITGB3BP, ITGB6, ITIH4, ITPR1, IVL, IZUMO1, IZUMO1R, JADE1, JAG1, JAM2, JAM3, JCAD, JPH2, JSRP1, KCNAB3, KCNG2, KCNH1, KCNH7, KCNJ11, KCNJ12, KCNJ4, KCNK12, KCNK15, KCNK2, KCNK3, KCNMB1, KCNQ1, KCNS2, KCNU1, KCNV2, KCP, KEAP1, KHK, KIAA0513, KIAA1217, KIAA1549L, KIAA2012, KIF11, KIF14, KIF15, KIF18A, KIF18B, KIF20A, KIF22, KIF23, KIF26A, KIF2C, KIF4A, KIFC1, KIFC3, KLF14, KLHDC7A, KLHDC7B, KLHL10, KLHL3, KLHL30, KLHL6, KLK14, KLK5, KLK6, KLK7, KLK8, KLRB1, KMO, KNG1, KNL1, KNSTRN, KNTC1, KPNA7, KRT13, KRT15, KRT16, KRT17, KRT36, KRT4, KRT5, KRT6A, KRT6B, KRT6C, KRT7, KRT78, KRT80, KRT81, KRT82, KRT83, KRT85, KRT86, KRT9, KRTAP4-1, KYNU, L1CAM, LAG3, LAMA4, LAMB1, LAMB3, LAMC1, LAMC2, LAMP1, LAMP2, LAPTM4A, LAPTM5, LARP6, LBP, LCN12, LCN2, LCT, LDLRAD2, LEAP2, LGALS3BP, LGALS9, LGI2, LGR5, LGR6, LIF, LIMCH1, LIMS2, LIN7A, LIN9, LIPC, LIPG, LIPH, LMAN1L, LMCD1, LMNB1, LMO7, LMOD1, LOXL1, LOXL2, LOXL3, LOXL4, LPAR3, LRATD1, LRFN5, LRG1, LRGUK, LRP1, LRRC15, LRRC19, LRRC37A2, LRRC7, LRRC70, LRRC71, LRRFIP2, LRRN1, LRTM2, LTBP2, LVRN, LY6D, LY6H, LYNX1, LYPD1, LYPD2, LYST, MACC1, MAD2L1, MAF, MAG, MAGEA8, MAGEB6, MAGEC2, MAGI2, MAL, MALL, MALRD1, MAMLD1, MAOA, MAOB, MAP1B, MAP1LC3C, MAP2K6, MAP3K19, MAP4K1, MAP7D2, MAPK11, MAPK12, MAPK13, MAPK4, MAPKAP1, MAPKAPK2, MATK, MATN3, MBNL2, MC4R, MCAM, MCM10, MCM2, MCM3, MCM4, MCM5, MCM6, MCM7, MCM8, MDM2, MEGF10, MEGF11, MEIG1, MELK, MFSD2B, MGAT3, MGLL, MKI67, MMP3, MMP9, MMS22L, MND1, MNS1, MPHOSPH9, MPZL2, MROH2A, MRPL45, MSH4, MSLN, MSRB3, MT1F, MT2A, MTCL3, MTFR2, MTHFD1, MTOR, MUC12, MUC19, MUC3A, MUC5AC, MUCL1, MVP, MX2, MXD3, MYADML2, MYB, MYBL2, MYBPH, MYEOV, MYH7B, MYO18A, MYO1B, MYO1H, MYPN, NABP1, NALF1, NANOS3, NAP1L4, NASP, NAT16, NATD1, NCAPD3, NCAPG, NCAPG2, NCAPH, NCAPH2, NCCRP1, NCF2, NCMAP, NDC80, NEFH, NEIL3, NEK2, NELFE, NELL2, NES, NEURL3, NFASC, NFATC1, NFATC3, NFATC4, NFE2L2, NFKB1, NFKB2, NFKBID, NHS, NHSL2, NIBAN1, NIBAN3, NKD2, NLRC5, NLRP6, NME5, NMRAL1, NMU, NOCT, NOS1, NOS2, NOS3, NPC1L1, NPHS1, NPIPA5, NPIPA8, NPIPA9, NPPC, NPR1, NR5A2, NRG2, NRP1, NRP2, NRXN3, NSD2, NT5E, NTN3, NTN4, NTNG1, NTRK2, NUDT1, NUDT11, NUF2, NUGGC, NUP62CL, NUSAP1, NWD2, NXPH1, NYAP2, NYNRIN, OAS1, OAS2, OAS3, OASL, ODAM, OIP5, OLFML3, ONECUT1, OPN3, OPTC, OPTN, OR1F1, ORC1, ORC6, OSBPL3, OSBPL6, OTOL1, OTP, OTULINL, OXTR, P2RX5, P2RY6, P3H3, PABPC1L2A, PABPC4L, PABPN1L, PADI3, PADI4, PAEP, PAPSS2, PAQR7, PARM1, PARP10, PARP12, PARP14, PARP8, PARP9, PATL2, PAX3, PAX6, PBK, PC, PCDH17, PCDH19, PCDHB1, PCDHGB2, PCDHGB3, PCLAF, PDE1A, PDE2A, PDE3A, PDE6G, PDLIM1, PEAR1, PGF, PGK2, PGM2L1, PGM5, PGR, PHETA2, PHF19, PHGDH, PHLDB2, PIANP, PID1, PIF1, PIK3IP1, PIK3R5, PIMREG, PITX3, PKD1L1, PKD1L3, PKMYT1, PKN3, PLA2G2A, PLA2G2F, PLA2G4C, PLA2G4F, PLAAT4, PLAC8, PLCL2, PLD4, PLEKHG1, PLEKHG4B, PLIN5, PLK1, PLK2, PLK3, PLK4, PLS3, PLSCR2, PLSCR4, PLXNA2, PLXNA4, PLXND1, PM20D1, PMEPA1, PNLIPRP1, PNMA2, PNPLA1, POC1A, POLA2, POLD1, POLE, POLE2, POLQ, POPDC1, POPDC3, POTEF, POU2AF3, POU3F1, POU3F2, POU4F3, PPARGC1A, PPEF1, PPP1R1A, PPP2R2B, PPP2R5B, PRC1, PRELID3A, PRELP, PRIM1, PRKG1, PROCA1, PRPF31, PRR11, PRR29, PRSS12, PRXL2B, PSAP, PSAPL1, PSCA, PSG1, PSG4, PSG5, PSG8, PSG9, PSMC3IP, PSRC1, PTGER3, PTGES, PTHLH, PTPRB, PTPRM, PTPRQ, PTTG1, PWWP3B, PXDN, PXDNL, PZP, QPCT, QPRT, QSOX1, RAB27B, RAB37, RAB42, RAB44, RAB6B, RAB7B, RABAC1, RACGAP1, RAD51, RAD51AP1, RAD54L, RAD9A, RAD9B, RADIL, RAET1G, RAET1L, RAG1, RAMP3, RAP2B, RAPSN, RASD1, RASGEF1A, RASGRF1, RASGRP4, RASL12, RASSF6, RBL1, RBL2, RBMS1, RCAN1, RECQL4, RELB, RERG, REXO5, RFC2, RFC3, RFC4, RFPL2, RFX8, RGCC, RGL1, RGPD6, RGS11, RGS16, RGS22, RGS9, RHCG, RIBC1, RIBC2, RIGI, RIPOR2, RIPPLY3, RMI2, RNASEH2A, RND1, RND3, RNF144B, RNF151, RNF175, RNF217, RNF222, RNF225, RNFT2, RNH1, ROR2, RRAD, RRM2, RSAD2, RSPH10B2, RTL5, RTP4, RUBCNL, RUMY1, RUMY2, RUMY4, RUNX1T1, RYR2, S100A10, S100A7, S100A8, S100A9, S1PR3, S1PR5, SACK1D, SALL4, SAMD4A, SAMD9, SAMD9L, SAPCD2, SAT1, SATB1, SAXO2, SCEL, SCGB2A1, SCGB2B2, SCN4A, SCRIB, SCUBE3, SDR16C5, SEC14L5, SEMA3A, SEMA3E, SEMA5A, SEMA5B, SEMA6A, SEMA7A, SERPINB5, SERPINC1, SERPINE1, SERPINE2, SERPINE3, SERPING1, SERPINI1, SESN3, SGCG, SGK1, SGO1, SH2D3C, SH3TC2, SHC4, SHFL, SHROOM4, SIAE, SIM1, SIRT1, SIRT2, SKA3, SKOR1, SKP2, SLC10A1, SLC10A5, SLC10A6, SLC12A4, SLC13A3, SLC13A4, SLC14A2, SLC16A11, SLC16A12, SLC16A5, SLC17A7, SLC17A9, SLC19A3, SLC1A2, SLC22A1, SLC22A14, SLC25A45, SLC26A4, SLC26A5, SLC26A7, SLC28A3, SLC2A5, SLC31A2, SLC34A1, SLC34A2, SLC37A2, SLC38A7, SLC39A2, SLC39A5, SLC43A2, SLC44A5, SLC45A1, SLC45A2, SLC47A2, SLC4A10, SLC4A4, SLC51A, SLC5A12, SLC68A1, SLC6A17, SLC7A13, SLC7A14, SLC8A3, SLC9A4, SLITRK1, SLPI, SLURP1, SLX1B, SMARCA1, SMC2, SMC4, SMIM10L2A, SMIM5, SMO, SMOX, SNAI2, SNCG, SNORC, SNPH, SOSTDC1, SOWAHB, SOX6, SOX9, SP110, SP140, SPAG5, SPAM1, SPANXN3, SPARC, SPARCL1, SPATA18, SPC24, SPDEF, SPDL1, SPDYA, SPINK2, SPINK4, SPNS2, SPOCK1, SPOCK2, SPP1, SPRR1A, SPRR3, SPRY1, SPRY3, SPRY4, SPTLC3, SRARP, SRGAP3, SRPX, SSRP1, ST3GAL1, STAB1, STAR, STARD8, STAT1, STAT2, STAT3, STAT4, STAT6, STC1, STEAP4, STIL, STING1, STK31, STK32A, STMN1, STOM, STON2, STPG4, STUM, STX11, STXBP6, SUV39H1, SVEP1, SVOPL, SYCE2, SYCE3, SYN2, SYN3, SYNDIG1, SYNGR4, SYNPO, SYNPO2L, SYNRG, SYT15, SYTL4, TAC3, TACC3, TAF5, TAGAP, TAP2, TAS2R3, TBC1D10C, TBC1D21, TBC1D26, TBC1D3, TBC1D31, TBC1D8B, TBK1, TBX4, TCF20, TCHHL1, TCP10L, TECTA, TEDC2, TENT5A, TERB1, TERT, TEX29, TEX30, TFAP4, TFPI, TFR2, TG, TGFB1, TGFB2, TGFB3, TGFBI, TGFBR2, TGM2, TH, THBD, THEMIS2, THSD1, TIAM2, TICRR, TIFA, TIGAR, TIGD4, TIMELESS, TIMP1, TIMP2, TIMP3, TINAGL1, TIPE1, TIPIN, TJP1, TK1, TLCD3B, TLE6, TLL2, TLR2, TLR3, TLR4, TLR9, TLX2, TM4SF18, TMBIM1, TMC7, TMEM132B, TMEM139, TMEM156, TMEM158, TMEM178A, TMEM200B, TMEM217, TMEM240, TMEM265, TMEM269, TMEM272, TMEM31, TMEM40, TMEM45A, TMEM45B, TMEM63C, TMEM74B, TMIE, TMPO, TMPRSS11E, TMPRSS6, TMPRSS7, TMSB15A, TMT1A, TNFAIP2, TNFAIP3, TNFRSF10C, TNFRSF11B, TNFRSF21, TNFRSF4, TNFSF10, TNFSF15, TNFSF4, TNIK, TNNC1, TNNT2, TNS3, TNS4, TOGARAM2, TOM1L2, TOP2A, TOX3, TP53, TP53AIP1, TP53INP1, TP53INP2, TP63, TPK1, TPM2, TPX2, TRAIP, TRANK1, TREH, TRIB2, TRIM16, TRIM21, TRIM22, TRIM29, TRIM3, TRIM34, TRIM46, TRIM6, TRIM63, TRIM71, TRIM9, TRIP13, TROAP, TRPC5, TRPC7, TRPM5, TRPM6, TRPV4, TRPV6, TSGA13, TSKU, TSPAN1, TSPAN11, TSPAN18, TSPAN2, TTK, TTR, TUBA1A, TUBA4A, TUBAL3, TUBB3, TUBB4A, TUBB8, TUFT1, TVP23A, TXK, TYMP, UBA7, UBE2L6, UBE2QL1, UBE2S, UBE2T, UCN, UGT1A6, UGT1A7, UGT2B17, UHRF1, UNC13D, UPB1, UPK1B, UPK2, UPK3A, UPK3B, UPP1, VEGFA, VEGFC, VGLL1, VIL1, VIM, VPREB3, VSIG1, VSIG2, VSNL1, VSTM2L, VSX1, VTCN1, VTN, VWA5A, VWCE, WDR62, WDR64, WDR76, WFDC13, WLS, WNK4, WNT11, WNT8B, XAF1, XG, XRCC2, YBX2, ZAN, ZAR1L, ZBP1, ZBTB18, ZBTB20, ZC3H12D, ZFPM2, ZG16, ZGRF1, ZMAT3, ZMYND15, ZNF264, ZNF365, ZNF367, ZNF439, ZNF462, ZNF488, ZNF511, ZNF519, ZNF626, ZNF695, ZNF732, ZNF843, ZNFX1, ZSCAN18, ZWINT
